Paper: PMC12457283 (part 2 of 2)
Source: Rummagene, which extracts columns of genes from supplementary tables. Genes are given as human symbols even where the study used another organism, and not in the table's order.

Column: Table1.xlsx-T-Unnamed_0
Genes (342): RPL10A RPS5 RPS9 UBA52 SOD1 DUT ABRACL MYL12B CHCHD2 COX5A RTRAF RPL21 RPL22 NDUFB8 PSMB6 PCNA TOMM7 COX7A2 RBM25 CFL1 TNFRSF4 RPSA CLIC1 ANKRD36C NACA HLA-DPB1 VIM RACK1 CALM3 RPL15 RAC2 COPS9 RPL14 HOPX B2M ATP5F1E LDHB S100A4 ARHGDIB DIP2A COX7C UQCRB SH3BGRL3 RPS10 IKZF1 IKZF3 ARL6IP1 ARAP2 PARP14 ACTG1 PSMA7 PGK1 SMCHD1 MBNL1 YEATS2 RPS4X RPS27A ASH1L ALOX5AP BPTF MT-ND4L RHOA NDUFB2 HLA-DRB1 COX7B ARPC3 OST4 SUB1 MT2A UBE2S CCNL1 CD52 VPS13C ANAPC11 RPS18 YBX1 SLC25A3 KAT6A DCTN3 HDAC1 PARK7 ATM IL32 RPL26 ANP32B RPL32 VMP1 SRGN RPS27L RPS28 SEM1 C12orf75 MYL6 TMSB10 HINT1 SIRT2 IFITM2 KMT2A COX6C COX6A1 TSPO PRDX5 UBE2L6 IFI27 EIF3K RPL5 BATF IFI6 RPL35A NPIPB5 RPA3 COXFA4 GOLGA8A RPL18A ID3 UXT MT-ND4 KAT2B H3-3A H2AZ2 SMG1 RBX1 EDF1 PSMA5 RPS16 ATP5PD NDUFB3 PSMB9 MT-ND5 NDUFA1 ARLN ACAP1 RPL30 MT-ND1 RPL9 CKLF RPS12 TAF1 CKS1B HLA-DPA1 HNRNPU RPL3 DYNLL1 SEC61B RPS13 UQCR10 MT-CYB MT-CO3 FAU SNRPD1 TMEM258 OAZ1 UBL5 RPLP1 NKTR SRP9 PNISR SNRPG AAK1 USP34 RPL18 RNF213 TTN CIAO2B RPS29 DDX3X NOP10 UQCR11 HNRNPH1 PLP2 ATP5MG NUSAP1 TMSB4X OGT NCOR2 NDUFB4 IFITM1 MICOS10 RPL36AL MT-ATP6 PSME1 MT-ND2 SUMO2 HMGB1 LSM5 MZT2A RPL24 MZT2B DYNLRB1 RPS8 SLC25A5 UTRN PSMB1 SNRPB CXCL13 PSMD8 PILRB EEF1A1 CALM1 ANKRD36 KAT8 PFN1 GMFG HLA-DQA1 CD3D RPL7A PGAM1 H4C3 ATP5PF TC2N GAPDH PCSK7 RPS14 BTF3 EML4 MLLT3 RPL6 AKNA RPLP0 NDUFV2 DPF2 SRSF11 TTC14 ERH RPS20 PPIA HLA-C JPT1 RPS15 FABP5 AKAP9 GZMB DDX17 RAN S100A6 COTL1 TUBA1B LY6E COMMD6 AHNAK SYNE2 RPS2 CD48 TPT1 HLA-DRA HDAC2 RPL19 SLFN12L ARPC2 LGALS1 NPM1 S100A10 CALM2 SNRPF CHMP5 LTB H2AZ1 NEDD8 GNG5 MYL12A HMGB2 RPS25 RPS23 ARGLU1 S100A11 RPS24 XAF1 PTMA MT-CO1 RPS3 RPL12 SERF2 RPL34 PSMB3 TRAPPC1 RPL23A POMP RPS27 RPS21 MT-CO2 MT-ND3 RPS26 SEC61G ATP5MC2 RPL11 RPS3A EP300 ENO1 PSMB2 CRIP1 BBLN PSMB8 LSM3 TPI1 COX8A RPS15A MPC2 CLTA ZNF638 TUBB RGS10 PSMA2 COX4I1 ATP5MC3 GOLGA8B MACF1 GSTO1 RPL10 ATRX VAMP8 RANBP1 EEF1B2 PTGES3 TBCA DBI SAP18 STMN1 LDHA RESF1 ISG20 N4BP2L2 ARPC1B RPL41 LUC7L3 ARL6IP5 CREBBP RBM6 HMGN2 ACTB PTTG1 RPS6 NDUFS6 RPL8 RPL39 RPL27 TXN ATP6V0E1 POLR2J3 RPS7 PSME2 ATP5MK SRP14

Column: Table4.xlsx-Sheet1-Unnamed_0; Table4.xlsx-Sheet1-substanceBXH; Table4.xlsx-Sheet1-geneSymbol
Genes (2026): FBXW11 PBX3 CLDN7 TTC19 PHLPP2 HGS ALDH9A1 FHL1 OGN DLAT ARID5B CPT2 CORO1B MDFIC WNT4 JAG2 DCAF6 MED17 DCUN1D4 DHRS7 PTPMT1 LGALS3BP LHX2 EBAG9 COX6C UBQLN2 TBC1D2B STX2 SENP6 SEC24C COL4A1 BECN1 RRP7A CYB5R1 EXOSC4 RSRC1 TNFRSF10B CYBRD1 PNPLA6 CAV2 CHST15 ZNHIT2 MAP3K5 PIN1 IFRD1 TSC2 ERI3 BET1 BCLAF1 PRKAR2B TNFAIP2 FBXL2 HTATSF1 MRS2 AMY2B ACSL5 PXN SLC35A1 ANKRD10 COX16 GRAMD1C SEC24B TEAD4 SEC11A FAM13B ANGEL2 TRIM68 FEM1B TPM1 ARFIP1 ARPC5L INPP1 DCTN1 GLS EED IL15 MTUS1 PLSCR4 SREBF1 MAT2B ZFYVE16 TRIM17 PDGFRL SFXN1 NFYB HSDL2 TNS3 ST13 PCDHA3 RDX DKK3 RIN2 ENTPD4 ABCD4 ATAD3B ATP11B MICA CAPN1 SMU1 ABR CDKN1B PRKD3 ZCCHC8 THY1 LTA4H NFKBIL1 AKAP11 SLC24A1 UBA6 LOXL2 CARHSP1 SPAG4 VAV2 OLFML1 CYC1 CRIP2 CDV3 SLC46A3 FASTKD3 DNM2 SLC38A6 OGDH PDE1A PPP2R5C POMGNT1 BACE2 ATP8A1 ARHGAP6 SPTBN2 SGMS1 UBR2 DPYSL2 ARRB2 HPR TMEM9B TMT1A GATA6 SDHB PIGF FAS PDGFC SMC1A UBA3 ARMCX1 SDC1 PHACTR2 BNIP2 HNRNPH3 SOX12 DMD GRINA HSD17B11 UQCRQ NMT2 ADNP PPM1B SPTBN1 ASPA ITSN2 TACC1 ARMCX5 TFPI MRPS16 ZNF200 SPRED2 INTS6 PRSS8 ZC3H7A CDC42EP4 CAPZA2 NFYA CNKSR1 SUCLG2 ANXA8 UBL3 CDC23 KATNA1 PKN1 CD302 MTR MYO10 COPS2 DOCK4 HERC5 SYPL1 B4GALT2 MRPL2 BMAL1 SMPD3 CLDN10 PSME2 TRAPPC10 RFC1 HECA BOP1 SEC61G LRRC32 RAB11FIP2 TP53BP2 PAPSS2 BTAF1 SAV1 YIPF2 TP53 PRICKLE3 SLC39A8 GSTP1 MOSPD2 CHGB CDK8 ARF5 PPIF KIAA0232 HP ZNF253 DAB2 TNKS RASA1 MAP3K11 GNB2 MTA1 SORBS2 EPCAM WDR44 HERPUD1 ZNF274 SLC27A5 PCSK5 DPP3 TPBG SULT1C2 AGPAT1 OGT PRPSAP2 RRP9 FLRT3 MARK4 FUBP3 ZNF350 JMJD1C CLDN15 PITPNC1 BTN3A3 DMXL2 HDHD3 SERTAD3 PLA2G4C CDK5 FAM153A AHDC1 CD164 DCAF15 G3BP2 SCN3B MTSS1 SOX17 AFG2B TMC6 PDCD5 POLR3K AP1M2 ANKRD11 RCBTB2 KLK6 OSBPL9 CASP7 KDELR1 NPY1R RAB22A IGFBP2 NUBP1 SIVA1 TMEM70 POLD2 MED1 INHBB PLVAP KRT8 ARHGAP8 TOMM22 LRRC49 UTP3 MIIP CEP192 TRIM28 ACADM JUP PAQR3 IFI16 MAP2K4 SNRPD2 CNN3 SLIT2 STK11 PGRMC2 CCDC91 ACVR1 UQCRC2 GAA LAGE3 ALDH1B1 GOLM1 ABCD3 KLHDC2 DNAJC24 TAGLN WWP2 RB1 LRRC1 PIGB FKBP11 TMEM45A HYOU1 PHKB ATOX1 MAZ ATRIP MYH9 CP RUVBL2 CYBA CENPB DPP4 SPIN2B SLC25A10 NUCB1 ADD3 POT1 ESF1 IVNS1ABP ATP2C1 SLC75A1 DNAJB4 MCOLN3 LRFN4 TSC1 SMAD3 NFE2L2 MPZL2 PGM3 FBXL7 PRR3 FAM171A1 LAMA4 PLXNC1 PPP4R1 SNRNP40 LLGL2 ACOT9 CLN5 OSTM1 CFDP1 RHOT1 CX3CL1 KLC2 EDNRA BZW2 CALR JAK1 PDIA5 SKIL TRPM2 CRIM1 PNO1 HIPK1 EML1 TSPYL4 TLN1 RGL1 KAT2B MRPS12 AURKAIP1 ADH1B CLIP2 PRNP C1RL NME4 XPA CRYZ FTO NOP10 CELSR2 TM2D3 UCP2 PRKCA C1GALT1C1 PTPN6 SNCAIP ZC3H3 AMY2A ADCY9 MID1IP1 MAN2A1 ZDHHC24 POMZP3 SF3A2 ABHD11 PKD2 COX17 DDR1 PTPN13 LSAMP TMCO6 MPDU1 PCMT1 YPEL1 MED13 RABGAP1 LIN7C FOXRED2 SLTM DTX2 OGFR ARNT2 UCK2 GLTP SGTA YTHDC2 TECR ISCA1 JMJD4 TXNIP PDIA4 BICD2 TBC1D8B CLIP1 SIRPA TM2D1 OAT BAX CBLC TOP2B MET PHACTR4 AKAP13 SYNC FCGR3B SMAD2 CADPS2 SORT1 INTS3 WDR7 TCEAL2 SETX CAST FZD2 BCAS2 USP3 DCXR CD46 MAN1A1 PSMC6 ATG3 TAF15 GPRC5C ETFDH AGTR1 JUNB CAP2 DUSP5 IMPA1 TGFBR2 MTMR6 EPB41L2 CDCP1 S100A14 CHST1 MAP1LC3B TRIM13 ZNF189 EIF4EBP1 PDE8B MEGF9 ABCF3 EID1 FAP MDK MAP1S NLGN4X PCBD1 BTBD2 IP6K2 RNASEH2A PDZD8 GLDC VPS54 NME7 ZFPM2 PAPOLG SORD PPDPF KIDINS220 PCYT2 CCDC28A YIPF5 ZNF211 DEAF1 SVIL CCNC RBM26 RAMP2 FASN RCE1 TFEB DDTL MMP7 ERLIN2 NT5E FAM3C CHMP1B ZNF268 HIBCH GALC USP13 KCTD20 HMGCR PCIF1 ALDH3A2 RGS1 PALMD RBBP4 RAB8A APIP INHBA RNASE4 NDUFV2 GALNT12 LRRN2 VPS13A GALE NAP1L4 MPHOSPH6 DGKZ CD82 TPI1 IDH2 WDR19 COL1A1 SPCS2 AIFM1 BLTP3B PAFAH1B3 ROBO1 FAM47E SEC14L1 GPBP1L1 S100A10 DYNC2LI1 CPT1B UGCG WDR47 PER2 C6orf120 SDC3 TXNDC15 DICER1 SLC34A2 ATG12 PIK3R1 VANGL1 DPM1 AMY1B MYCBP2 THAP7 ASPSCR1 TJP1 UBE2G1 ARMC7 PRKAR1A CROT GTF2H4 CRIPT DPP8 SEMA3C PLA2G4A MRPS2 NEFH PML HERC1 PIGK GREB1 UPK3B TAGLN2 POLR2I TARBP2 FOXJ3 ELOVL5 HBB PPP1R3C IFT88 RNF11 CASP4 TPST2 TCF21 MICAL2 BCL2 HERC2 DNAJB14 PCDHA4 SNAI2 RFC5 CCDC22 PER3 PCF11 FZD1 HAS1 HMGA1 SIAH1 BTN3A1 RCN3 PTCH1 PCCB DYNLT3 CALB2 SLC43A3 MICALL2 MBP CHD9 COPS4 PRAF2 GADD45GIP1 KLC1 ATP10D COMMD4 GNG11 FUT8 MAP3K9 TASP1 RNF138 RARRES1 PLIN2 DEFB1 BRD1 LEPR PURA MPHOSPH9 ZNF652 COL9A2 HNRNPH2 ODC1 CCDC93 TMX4 NPTX1 GBF1 SMAD4 PRPF3 KLF10 PSAT1 MOSPD1 EIF1B COL18A1 SPINT1 SPAST DNAJC10 RAP1B AHCY WT1 MAP4K3 DERA SDCBP EHD4 RELB PAF1 HSPA12A BDKRB1 RAPGEF6 CRYL1 RWDD2A IKBKB CLK1 ANKRA2 MFAP2 SLC35A5 PNMA1 CBS MAF FGF1 SECISBP2L SUPV3L1 ANXA3 UAP1 KLHL2 ERI2 ISG15 CLDN3 WDR37 CTNNAL1 IRS1 CACNB2 GOT1 ZCCHC14 TNFRSF12A SARS2 CYFIP1 TSC22D4 ELF3 GATM TRIM2 GANAB SLC39A6 CBX7 TRIB2 TAF1C ABI1 UNC50 NDFIP1 CAMSAP1 ZNF143 MFF GDE1 ITGAM ABTB2 KIF13B FERMT1 BNIP3L GNG10 NOAZFP SLC30A9 MEF2A MRPL42 THG1L FASTKD4 RAE1 RANBP6 PLOD1 CA11 JUND SNTB2 PAX8 FKBP1A QKI PHLDB1 TMED10 ZNF232 S100PBP STXBP2 WWC2 TRAF5 BPTF LONP2 CIC PEX11A SLITRK5 HSF1 GOLGA2 DHX40 WRN N4BP2L2 LAMP3 EXOSC5 RAD9A ADI1 TUBB3 POLRMT PDSS2 ASCC3 DFFA ZDHHC17 RRAS2 NR3C2 PSIP1 ZEB1 RAB21 PRKACB CDK2AP2 CTSO MAGI2 CTBS DDX60 TBP SIK3 BCAR3 AASDHPPT MORC3 GRB10 FAM120A MAL THSD1 RPA1 CREB3L2 RFNG LTBR UNC93B1 EP300 CTR9 RORA BCL7C CFHR1 CLCN3 HMG20A ZNF7 GTF2IRD1 RBM6 PLCB1 PTMS SUCLA2 EHBP1 SKP1 SBNO2 DTYMK PROS1 RPP25 MBIP GOSR1 TSPAN15 UIMC1 TIAM1 C2orf68 PKP3 WDFY3 TLK1 RNF123 HSD17B2 AKAP9 SMARCA5 CSTF2T MCTP2 VASP HBA2 CLIC4 BDH1 NXN SERPINI1 PRKDC VWA1 RNPEPL1 SACS RNF19B ING2 ARAP2 VPS28 INPPL1 BSCL2 ARL8B DAPK1 TBL3 ALDH1A2 HSPB1 SPHK1 RAP2C TFPT RCHY1 PPP2CB ATP6V1D STT3A S100A1 SETD6 PRPS1 TSPAN8 PRKCI WTAP POLR3B MTRR PHF3 VGLL3 LYPD1 RUVBL1 PRPS2 UBE2M NOC2L EIF5A CCDC85B S100A4 LMNA SHQ1 ERBB2 DNAJC16 PIK3CB SH3BGRL PCGF3 PLCE1 ZNF45 PDE9A RBPMS VPS13B BANF1 ATF7IP2 ADRA2A LSM8 CPE MMP14 UFSP2 UBE2Z GNE HEBP1 SLC4A4 ECHDC2 SLC7A6 BNC2 SERPINH1 GSDMD NT5DC2 FAM114A1 TRABD LEPROTL1 SEMA6D MACF1 PRR7 AADAC PCLO ATP6V0B DHX29 SIRT1 USP12 NEK9 DYNC1LI1 USP8 NOTCH1 COX6A1 MAP3K8 ALDH6A1 NAP1L2 PRC1 GCNT1 IL1R1 KLHL20 GLUD2 RGS14 KLK8 SPAG9 PJA2 NTHL1 FOSL2 AGA MED23 STIP1 RUFY3 AIDA ZNG1E TSPAN13 UPF3B UBE2S RNF14 DOCK9 TFPI2 TOR1AIP2 DRAP1 SUPT5H AKT1 PPP1R14B PIK3R4 ATAD3A LRIG1 COL15A1 PLXND1 UNC119B POR AOX1 TMEM165 CLPTM1 SOCS5 LAMP2 SIPA1L3 SCRIB MAN2B2 APPBP2 ATF1 UBXN8 HNMT EIF4ENIF1 AFF1 BEX4 REV3L ACACB ST14 SNRPF PDZRN3 S100A13 NME1 DIXDC1 UGP2 HOXA1 PDZD2 RALA CDC42EP1 SNAP23 FAM13A DIRAS3 GTF2H1 PRMT1 NFKB2 CLDN4 BMP2 ALDH2 PCDHA12 H6PD RNMT GTF2B PLD3 MREG INTS12 SYNE2 CMTM6 ENG ERLIN1 AGPAT2 TXN RAPGEF2 TMEM33 CALD1 SSR4 ZFTRAF1 HLF CASKIN2 MMADHC ZNF451 TCEAL4 ZNF747 RNF208 SYNE1 PLXDC2 TRMT11 SLC16A5 SGCG PLCG2 NKX3-1 ZBTB38 BCL2L13 ERCC5 PDLIM7 BNC1 MRPL52 GUK1 NEK4 PID1 NAT1 LPCAT1 SHMT2 MEIS2 JUN P4HA2 ZCCHC10 STXBP3 EPCIP ISL1 PPP2R5E PRSS21 STX12 STAM ALDH1A3 SAC3D1 CHUK PTPN11 TTC33 PIGQ RRBP1 COQ10B COQ2 RPS6KA2 NCOA4 HOXC6 ANAPC2 DDX46 CSGALNACT2 NEK1 RETSAT EFNA4 MOGS SPTLC1 FAM193B WNT5A ATP7A GNAI1 CDKAL1 HBD PCCA C1orf159 PRKCD MRPS34 GBE1 DECR1 NRXN3 ISOC2 RABGGTB WASF3 CD74 CAPN2 SPOCK1 TRAPPC6A WSB1 ASB8 HSPG2 ZER1 ADAP1 PDAP1 NAV3 MTHFD2 PLK2 CKB TRO SH3BGRL3 TJP2 CLN6 ECM2 PRMT2IP PDLIM5 UBE3C TAOK3 HPSE NAP1L3 RALGPS1 MEOX2 UPK1B ZNF280D GOLIM4 IER5 VTCN1 TMEM50A VAMP7 TELO2 ZNF415 PTPRU ZNF212 NPM3 SMARCE1 MAOB TGFBR3 RAB5B WIPI1 UPF3A ROR1 RNF6 LY75 BTN2A2 TUBA1C METRN NDN ZNF282 EXOSC8 COBLL1 BBS4 TNIP1 DEK SLC10A3 RNF128 SYNJ1 CSNK2A2 TBC1D9 OVOL2 VPS4B ITPKB WDR41 PRDM11 CPVL ATP13A2 CYLD PRKD1 DENND4C CGRRF1 PTPRE MED4 PSEN1 NELL2 TUBB DET1 MCAM KRR1 CD2AP SLC31A2 RWDD1 ITGAV FBXO9 PCDHA8 NFIB SLC25A1 RAB9A EPS8 RPN1 RFK CHD8 HEXB REEP1 SLC2A4RG KIAA0040 ENDOG FNBP1L SRCAP MAP7D1 ANKRD12 TRIM5 C1D FJX1 DDX11 N4BP2L1 PCOLCE2 NCLN SLC29A1 COIL PEX6 MEX3D MMP23B SDC2 DPYD SYMPK EIF3J PIN4 COX7B CAPN3 FCF1 HSD17B4 FBXO3 ZYX RALY COL4A5 FAM89B CCNG1 TOLLIP EPHX1 STXBP1 SERINC1 SNRK FZD7 NPAT HSPBP1 SEC63 WFDC2 LUC7L HEY2 EPB42 PANK3 ZNHIT1 SOCS2 NFKBIB SCG5 SCAND1 KLF11 SEL1L3 HOMER2 HSD17B6 TMEM14A REV1 SAXO6 CEP135 PLS3 GPATCH4 SERINC5 EFNB1 COPS5 CUL7 MRFAP1L1 HEXIM1 FAT1 SCML1 MRPL34 SIGIRR TRPC1 PSD4 IRF9 TTC13 ARFIP2 CAPN7 MPG RBM38 PLAGL2 ZNG1A PAK1IP1 PACS2 VWF NR1D2 PDGFRA TNPO1 HS3ST1 PAFAH1B1 PNRC2 TMX1 TRAK2 CKS2 PGLS IFI27 HSPA2 SH3BP4 ACAA2 ZBTB20 SCAMP4 CYP3A5 FKBP8 SET MUC1 BUD31 ZNF33B PIP5K1B RAP1A CEBPG CDC42BPB MAP3K4 RGS4 ZMYM2 RSBN1 MNDA EPS15 CDC42EP3 PSD3 TPD52L1 MCFD2 TGIF2 PHTF2 NXT1 WDTC1 LRP5 SLC30A1 CCHCR1 G6PD LSM4 ARHGEF10 P2RY6 SPAG16 USP16 LSM7 ENPP4 SYNGR2 ZNF266 INSR RAB11FIP1 LEPROT PACSIN3 FGF13 SMARCB1 ATRX NDUFB7 PSEN2 CAV1 LRP8 ISOC1 NUCB2 ZNF768 ZBTB1 VEGFB CD248 AMMECR1 SNX24 SCP2 AGRN LCN2 LGALS2 NAMPT FOLR1 AMY1A RAB38 COPE PTGIS PKN2 RIOK2 ZNHIT6 FANCL CBX1 SMNDC1 IL32 AGGF1 UBA1 PEF1 CBR4 OTUD4 PODXL PTK7 UBTD1 LAMA2 UBE4A RCOR1 CENPT PEG3 NEU1 ING3 NPEPPS ADAM9 ATP6V0E2 CHN2 FNBP1 ERAL1 ACTN4 BSPRY NRSN2 HMBOX1 S100A11 ME1 GLUL UBE2W SLC4A5 GPRASP1 ZFP36L1 RNF38 RHOBTB1 PGD GCH1 B3GAT3 THOP1 NR2F6 LGALS8 SEH1L SCGB2A1 LGALS3 CFH BNIP3 WBP2 RLIG1 PARVA GAR1 ZNF175 RDH11 ARMC8 TUBA4A DNAJB9 ZNF573 COX8A PREPL OGFOD1 SYT1 ZMAT5 LOXL1 TPP1 SMC3 GABARAPL1 TOMM40 SLC39A4 NDUFAF1 ANXA8L1 KBTBD11 EIF4G1 SNX7 YWHAE C4BPA CKAP4 LYPLA2 GLB1L2 TOM1L1 XAB2 EPN2 VPS13C DLG5 ZNF302 NUTF2 ECSIT PLEKHO1 DDX5 NCK1 CRYBG3 ASAH1 FBRS TM9SF2 TMEM168 HSPB3 PRAME HDGF TFDP2 MIOS GPR137B WASF1 FKBPL STBD1 STK24 CHMP2A ULK2 CYP39A1 ARHGEF12 PYGL KIFAP3 DPM3 IFT57 PPP3CB PPP1CA FAAH ZNF180 ST3GAL5 AKAP8L BCL2L1 ARL6IP5 DGKQ MRPL15 RYR2 GNL2 ASL TSPAN5 SOS2 BICC1 RNF111 FRG1 ABHD14A BAMBI MRPL11 HNRNPM FBXW7 PLCL2 ZNF226 DCP2 PDGFD DNAJC13 DENR ADAM10 NDUFA5 MGAT4B ANXA1 PROCR FERMT2 ARPC4 PRDM2 BOLA2B MINPP1 PTGER3 FARSA NR1H2 LZTFL1 CASD1 RBL2 NOP56 MRPS11 CUL5 SEC23A ERF AQP9 ABCA8 VLDLR BAK1 ZBED5 MLST8 CAT BCHE PNN PPP1R15A NUP153 ERH FLAD1 CALML4 SLC25A11 ST7L KCNJ2 NR0B1 KHNYN TGFB1 L1CAM TJP3 TMEM160 SLC33A1 PUF60 ATP9A CHRDL1 INPP5F SPATS2L CREBBP ADAMTS3 NGLY1 SLK PLA2G12A NR3C1 HBA1 BLOC1S1 SLC44A4 MPDZ RTN1 HCFC1R1 KLK7 SMG5 TAF7 FEZ2 CST3 MAPK8IP3 IGFBP4 TP53I11 GCC2 QPRT PCDHAC2 ADH1C MRPL13 NPTN NBEA CHPF2 MYL9 S100A2 MEX3C ANXA4 GCA DNAJC12 SH2B1 CRNKL1 ZFP36L2 GFPT2 ALAD UCKL1 THAP1 TMED5 IL6ST SRP54 TUT1 SMPDL3A ELOVL1 COX15 FGF9 NSMAF DDT PCDH1 VPS26A GMIP ZNF224 RBM42 WNT2B TRIP4 CSGALNACT1 GMFB MED21 CDC14B DCTN6 ANKRD46 DLD CREBL2 CARM1 FLNA CCNG2 PCDHA13 PFDN4 PPP1R10 RDH14 PAQR4 ZDHHC13 ZNF184 TUBGCP3 FANCF ABLIM1 TCEAL1 SPG11 B3GNT2 PLEKHA5 CCNT2 NDUFS8 FXYD3 GJA1 GALNT6 ISYNA1 PPFIA3 CUL3 TSC22D2 GALNT11 CD24 DUSP10 ATP2A2 SBF1 PAXIP1 NOTCH3 NUAK2 ANKRD36B FNBP4 MTO1 CAPG DGCR6L DEGS1 BCAM ZNF83 TLE4 LSM2 TMEM123 CRABP2 ZZEF1 HSPBAP1 PPM1D FBXL5 PCDH9 FPGT ZNF580 PCDHAC1 ZNF444 CRYZL1 KDR S100A6 SSNA1 ZNF318 TRAF4 DENND1B TCEA2 GYS1 MED25 TOR1AIP1 ZNF787 IL13RA1 PALB2 DDAH2 HAT1 NR2F1 PPP1CC ASRGL1 CFI CDKN2A FEM1C AKT3 PRPF38B SEMA5A ITGB4 ACYP1 ALKBH4 ROCK1 GSN SACM1L LGR4 NOP16 CDR2 CETN3 CTSD UTP14A ATF5 ATXN1 RBM3 CCDC47 ALG13 PELO BST1 CIRBP COL6A2 INTS5 RALGAPA1 HDAC7 ANKMY2 ADO CHODL KDM6B MRPL12 RPL18A ABCA5 SH3BP5 PKP2 GHR PDGFRB ARGLU1 DCLK1 SRGAP2 PSPC1 CIZ1 KCTD7 EBNA1BP2 TSPAN14 ANK3 PRG4 UGDH NOC3L NAE1 COXFA4L2 USO1 BACH2 ATN1 RALGDS LPGAT1 ALG5 THBS1 VAMP4 CSTA SMTN DPY19L4 PDPN PTGER4 NCALD PPWD1 GIN1 PPP1R12A CHORDC1 DMXL1 CLEC2B MFGE8 TUBA1B PRCC UBE2D1 MIS12 ATP7B ZNF304 RUFY1 LRBA AMOTL2 ARID4B PLAC1 SH3BP1 CHD1 MRPL4 STAR LIPT1 TSPYL1 RABGEF1 NDUFA2 CNOT6 DSC3 DHODH BCL10 CXCR4 ATR IFI6 STK3 LXN SVEP1 NES PI4KA MARCKSL1 OMD AMIGO2 DAAM1 PEX12 HIRA UBR7 KCTD9 USP18 NBN YTHDF3 TCOF1 UTP18 SERPINB9 LSR PLTP OSBPL1A ASNSD1 BAZ2B ANP32E ANXA5 MMP11 AVL9 DDA1 BTG3 PCDHA11 RCBTB1 MTIF2 CALU PIK3C2A SGCE ARMC6 GGNBP2 NDUFB11 ARMCX3 NTAN1 BIK PFN1 FILIP1L CACNA1A ANKS1A SHROOM2 SPINT2 COLEC12 RECQL4 ARHGEF3 GCDH SP2 SLC27A3 EFEMP1 MAPRE2 CNOT3 HS2ST1 RPP14 PYROXD1 PRMT3 ZNF230 ATP2B1 STX7 TTC27 ZFAND6 ZNF432 SLC29A2 UBXN2B FLRT2 CDC34 LANCL1 RBM5 DIAPH2 FYCO1 ARB2A TFB1M ACSL1 ADRM1 SSR3 DHX15 BTN3A2 PCDH17 GRHL2 CAB39 RASAL1 MSL2 CC2D1A NEK3 SMG7 ARHGDIA SECISBP2 ITGB3BP TWF1 EPB41L4B NUDT9 MYBBP1A SAMD4A BDH2 CDK7 RHOB FNDC3A USP1 ZBTB11 LAMP1 ALG11 ARAP3 PDCD4 RTN2 MLXIP GSPT2 GPS1 GNS CHIC2 NBR1 ECM1 THOC6 ACOT7 TMPRSS4 FAM8A1 BMI1 ENOSF1 TNNT1 ANG CSPP1 FBXL6 GPM6A KRT23 BGN SNCA PIKFYVE RAMP3 PTPN12 MMP15 DYNC2H1 PRDM10 HRH2 DSE SFRP1 MPHOSPH8 PIGG TBC1D17 ZNF329 DUS1L ETS2 FUZ ZNG1B IL18 COL4A2 POLR2J CLK4 SRM RRP15 INSIG2 TBC1D10B SCGB1D2 ITGA5 PMP22 PLEKHA1 FPGS ATP6V1B1 IBTK DDHD2 APPL1 CCDC90B KIF13A NDUFA3 LAD1 ZNF467 DCTD CERK BRD8 SH3GLB2 TNFAIP8 YWHAH MBD2 KDSR ID2 FBXW2 ZNF267 DBN1 DDX47 EFHC1 GPI SMARCA2 MAP4K5 RWDD3 AGL ACTR6 LAMB1 PCDHA7 CLIC5 ASS1 ZFAND1 KLHDC3 PFKP CCT5 ARSA SLC2A1 FRY APOC2 FBXO38 MORC4 ALAS2 MAOA HDAC4 AUH SLC25A13 SFTPD ALDH1A1 SCHIP1 CDK9 MBD3 ZNF93 GAS1 CMAS IGFBP6 NEK7 TERF1 RANGAP1 YPEL5 THUMPD1 SOX9 DGCR6 CYB561 MEA1 PLXNA3 PTGDR PRKCB RFXANK QTRT1 CRY1 USP47 NACC2 KLF4 CAND2 PARG TOB1 ZFYVE26 ZNF430 RABGAP1L SOBP ZNF248 SKIC3 CXCL6 STRN4 CABIN1 GIPC2

Column: Table5.csv--x
Genes (451): FNBP1 SNRPF CD164 NDUFB7 DERA OGDH IER5 CAPN2 VEGFB COX8A PNMA1 PLXND1 PMP22 ASAH1 WT1 DRAP1 MORC3 COX6A1 DEK LTBR PPP1R10 EXOSC4 CCT5 SEC11A DNAJC10 ARL6IP5 FBXL5 ANXA5 KDM6B SMC1A ITGAV NEU1 PIK3R1 MARCKSL1 COL4A2 GLTP SOBP FKBP1A CD24 ASB8 PI4KA RORA STIP1 RWDD1 NME1 TAGLN TMED10 CORO1B CIRBP TRAK2 RPN1 DICER1 SH3BGRL3 CLDN3 LGALS3 SEC61G MYL9 YWHAH AKAP8L PTPN11 AASDHPPT TMEM50A MED4 PPP1R14B DPM3 PPP1R15A IFRD1 INPPL1 CDC42BPB FNBP4 POLR2J TXNIP CD2AP BTG3 CARHSP1 MPDZ THY1 BPTF GNS PTCH1 PELO MEF2A GSTP1 OSTM1 PFN1 CBX1 WSB1 CALR PHF3 SCP2 FLNA RBM6 TUBA1C ERH CAPN1 COQ10B EPCAM SPCS2 DNAJB9 HNRNPH2 SH3BGRL MBIP ATN1 HAT1 SERPINH1 NFE2L2 PAF1 IDH2 ADRM1 COX6C IFI27 RNASEH2A CPE ATP2A2 AFF1 S100A13 TCOF1 JMJD1C SNAI2 DDX5 KLF4 TRIM28 NDUFB11 SDC2 CFH KAT2B TRIP4 NCOA4 NRXN3 PLEKHA5 MDK TCEAL4 RPL18A TGFB1 CLDN7 BTN3A2 NOP10 SPINT2 EID1 COL6A2 ISG15 SOCS2 FAS CHD9 MRPL11 SNRPD2 CCNC GDE1 CCDC47 NDUFA3 EIF5A NRSN2 SSR4 PSME2 WTAP ARF5 CCDC90B FAM3C VPS13C TGFBR3 KDELR1 HERPUD1 CLEC2B MRPL4 LCN2 DYNC1LI1 CPVL SPAG16 EP300 SCAND1 ITSN2 ISOC2 RBM5 RGS1 PRMT1 CALU ZFTRAF1 UQCRQ DDT PKN1 VWF HNRNPH3 B3GNT2 FKBP8 LOXL1 TPI1 DDA1 PCMT1 TMEM160 ADD3 BECN1 IFI16 NUCB2 UBL3 STXBP3 MFGE8 KCNJ2 MACF1 LOXL2 ROBO1 RCN3 PPP1CA PNRC2 ELOVL1 TMX1 ANXA1 COL1A1 PANK3 PIK3C2A MRPS34 CD74 CAV2 CTSO NEK3 CCNT2 YIPF5 COXFA4L2 ANXA4 IL1R1 IFT57 EED SNAP23 ATXN1 NDUFV2 ATRX UTP3 XAB2 SLC35A1 CLK1 FILIP1L GANAB PLK2 PLTP DHRS7 SPATS2L CAPG EPS15 COPE PGLS ADI1 RFC1 ARAP2 GBF1 WFDC2 JUND CFI LGALS2 CDKN1B NCK1 ATOX1 DNM2 ZNF302 DECR1 USO1 HEBP1 ATP6V0B ARHGEF3 RNF11 EIF4G1 IGFBP2 TRIM5 MTIF2 RNPEPL1 NOC2L SPTBN1 PDPN S100A4 TGFBR2 SIRT1 NEK4 C1D SYPL1 ARHGEF12 ZNHIT1 TMED5 LAMP2 SNRK RUVBL1 TBC1D9 UBE2M RAB22A MED21 POLR2I SMTN TECR AGRN ACAA2 AMOTL2 S100A6 COL18A1 ARID4B HGS YIPF2 RALA BCAS2 SMARCB1 FOSL2 DENR IVNS1ABP POLD2 FRY ERI3 JUNB LXN TUBA1B FARSA ANKRD11 CSTA SMARCA2 PSD3 FKBP11 BLOC1S1 PLIN2 NDUFS8 FAM114A1 SIVA1 ANP32E NDUFA5 CENPB RALY RABGAP1L GOSR1 S100A11 KCTD7 SFRP1 AKAP13 PALMD PTPN12 PDCD4 SRM ABI1 CST3 UNC50 PDAP1 IL32 ZNF467 SYNE2 TNFRSF12A KDSR IL6ST TLE4 PDE9A BACE2 GNG11 CKS2 AKAP9 GATA6 AIDA NPEPPS RAB8A OGT CAST FBXW2 GNB2 SSR3 FAP MAN2A1 TXN NBR1 AKT1 PDGFRL LRRC32 PCBD1 FEZ2 HMGA1 N4BP2L2 JUN BANF1 RBM42 EIF4EBP1 ZEB1 IFI6 EPS8 IGFBP6 SLC43A3 BET1 WBP2 CHMP1B HTATSF1 CREBBP BNIP3 HERC2 BCLAF1 CYBA YPEL5 CDK2AP2 HDAC7 GLUL COX7B MLXIP DPYSL2 RAP1A DNAJB4 SLC25A13 G3BP2 SMC3 MTA1 ARPC4 ENG ATP10D ATP2C1 CDK9 UQCRC2 S100A10 UBA6 CLIC4 TLN1 PGRMC2 UBE2S TNPO1 FJX1 CFDP1 KRR1 MYH9 ALG5 LSM2 MAP1LC3B MMP11 CCNG2 PTMS CADPS2 EPHX1 GJA1 NUTF2 RSBN1 TSPYL1 RARRES1 PHACTR4 MDFIC TPP1 TM2D1 TNNT1 TUBB MTO1 PDCD5 ODC1 MBP PLOD1 MYCBP2 HIPK1 LRIG1 PLA2G12A ACVR1 TRAF5 LMNA CXCR4 SMAD4 ANKRD10 CDC42EP3 HSF1 RHOB

Column: Table9.xlsx-Sheet1-Unnamed_0
Genes (463): COL12A1 TPM2 MZB1 COL11A1 CLDN3 TNFRSF17 LCP1 TYROBP SAMD9L VIM POU2AF1 CLDN5 TCIM BTG1 IL2RG ITGA6 SOX18 SULF1 RBP7 HLA-DRB1 TIMP2 STAB1 RAMP3 GPX1 MMRN2 CCDC80 CCL3 RHEX GRN FCGR2A SERPING1 TBX21 CP LIMD2 TAGLN IKZF1 CDH5 CD74 CXCL3 FOLR1 VWF TIMP1 LAG3 ITM2A CLEC2D RBP1 LCK NKG7 XCL2 CD247 LAPTM4B LGMN LGALS3BP NOSTRIN SSR4 AKNA KRT17 FAM167B CD3G HMOX1 MS4A7 JCHAIN COL6A2 CD68 MMP11 RASGRP1 CTSW RNASE12 GJC1 ORAI2 HLA-DQB1 KLRB1 APOC1 SNCG C19orf33 NPDC1 ECSCR RPS29 FSTL1 GJA1 CD79B PLPP5 COL3A1 ANGPT2 SCIN CXCR6 THY1 ADGRL4 C3 BCAM SEC14L1 XBP1 PALMD DEFB1 SERPINH1 DIPK2B CST7 SLC2A1 TDO2 GZMA SLC34A2 TNFRSF13C SDC4 TNFRSF13B CALHM6 HLA-DPB1 FKBP1A NDUFB9 FYN SELENOS JSRP1 PSAP CLEC7A CTSS TIGIT COL1A2 KRT19 TP53INP1 SPI1 APLNR SELENOP PLAC9 PDK1 PLLP SYNE2 CD96 CDH11 RGS5 CD3D CFH PLEK ZNF683 FCRL5 CLEC11A SCGB2A1 CCL3L3 IER5 TREM2 IGSF6 FRZB EFEMP2 ADAP2 HIGD1B CST3 TNFRSF18 CCN1 SFRP4 SPTBN1 RASAL3 C1R PYHIN1 CLDN4 PTGS2 CD163 CCL2 SPAG4 ADIRF IFI30 STMN1 CLU CXCL2 FCGBP FN1 ECM1 PTPN7 SEC11C CEBPD CRIP2 PTPRC COLEC12 FBLN1 IFNG KRT7 CYYR1 CTSD CYTIP TIMP3 MUC1 CD8A CD2 VCAN PGF NFKBIZ IGFBP5 SLAMF7 FTL COX4I2 GZMM CCL4 RUNX3 CSF1R CCND2 C1QC AKAP19 EGFL7 PALLD SPARC MAL2 CD19 CD3E CTSL MYL9 TACSTD2 APOBEC3G AQP11 CCL4L2 PDGFA PCOLCE PRRX1 SELENOK PTPN22 CCL5 IL1B ST6GALNAC4 IFT25 COXFA4L2 SYVN1 CTSH NFIB COL6A3 ROBO4 COL6A1 FLT1 CD83 GNAS COL1A1 ANTXR1 FCGR3A HTRA1 SERPINF1 CRELD2 SPON2 RPL8 GLUL AIF1 SLPI IER3 KRT8 LRP1 PLIN2 HCST ITGB5 C1QB PTPRB ITGAL PLK2 CRYAB ACAP1 PCDH17 GNG7 RAC2 FOS ADGRE5 FCHSD2 LAT TPI1 TENT5C PODXL TMEM158 BCL2A1 PRF1 MSLN GZMH TPM1 CPE HLA-E MCAM CLEC14A GNLY LSP1 TXN NFKBIA EVL EMCN CLDN7 MMP14 MSR1 CD27 PIM2 SPOCK2 HLA-DRA THBS1 CD63 CTHRC1 SAMD3 FILIP1L PTGDS EPCAM STK4 GJB2 INHBA KLK7 PLAU ISG20 GADD45B KLRD1 EFNB2 HLA-DMB CALCRL CD79A POSTN CD48 CD24 GUCY1A2 ETS1 TM4SF1 SPCS1 P2RX1 DSP LAPTM4A FCER1G COL5A1 ADGRF5 FGL2 LTB KLF4 SLFN5 SLC39A4 CCR2 APOE SLA SELENOM LST1 IGFBP7 STK17B GBP5 CD14 FAP SEL1L3 ESM1 TCF4 SFRP2 ESAM COL5A2 NNMT TFPI IL2RB CCDC102B IL32 TXNDC11 PMEPA1 C1QA SLC40A1 SEPTIN4 CALD1 MS4A6A PLVAP SMIM22 RAMP2 FCGR2B NAMPT SCG2 GZMB TXNDC5 CORO1A RAB30 XPNPEP2 SAT1 IGFBP4 TCOF1 SERPINA1 EAF2 THBS2 IKZF3 ERN1 G0S2 FBN1 SOD2 SAMD9 ARHGAP9 INSR LUM SGK1 S100A14 ISLR CHST12 NCOR2 PCBD1 SPINT2 LYZ PSMB9 TMT1A CD7 ACTA2 CHI3L1 IRF4 TPPP3 LCN2 CTLA4 PLAAT4 MDK TAGLN3 CD52 TBC1D10C MYLK SPP1 C11orf96 STK17A PPA1 PERP TNNT1 SLC11A1 GPR183 EMILIN1 LGALS1 PPDPF RALGPS2 CD34 ELF3 TM4SF18 KRT18 DCN AEBP1 COL10A1 CXCL10 LAPTM5 CALU CYBB RNF213 IGFBP2 IFITM3 TRAF3IP3 SLFN12L MNDA SEL1L HLA-DPA1 MAP3K13 NOTCH4 S100A9 CTSK GZMK KDR MMP7 CXCL8 SOD3 COXFA4L3 CNN3 COL8A1 S100A8 WFDC2 DAPL1 DUSP2 NBL1 GIMAP7 DUSP4 DNAJB9 TUBA1A CD69 HLA-DQA1 RARRES2 C1S OLR1 NPC2 MMP2 SKAP1 GAPDH FYB1 S100A1 BGN CLPTM1L RCN3 PDZK1IP1 TSC22D3
